Paper: PMC11998257
Source: Rummagene, which extracts columns of genes from supplementary tables. Genes are given as human symbols even where the study used another organism, and not in the table's order.

Column: 12885_2025_14044_MOESM2_ESM.xlsx-RBP-gene_name
Genes (1529): A1CF, AAR2, AARS1, AARS2, AARSD1, ABCE1, ABCF1, ABT1, ACIN1, ACO1, ADAD1, ADAD2, ADAR, ADARB1, ADARB2, ADAT1, ADAT2, ADAT3, AEN, AFF1, AFF2, AFF3, AFF4, AGFG1, AGO1, AGO2, AGO3, AGO4, AIMP1, AIMP2, AKAP1, AKAP17A, AKAP8, AKAP8L, ALKBH1, ALKBH5, ALKBH8, ALYREF, ANG, ANGEL1, ANGEL2, ANKHD1, ANKRD17, APEX1, API5, APOBEC1, APOBEC2, APOBEC3F, APOBEC3G, APOBEC3H, APOBEC4, APTX, AQR, ARHGEF28, ARL6IP4, ASCC1, ASH1L, ATXN1, ATXN1L, ATXN2, ATXN2L, AUH, AZGP1, BARD1, BAZ2A, BAZ2B, BCDIN3D, BCLAF1, BCLAF3, BICC1, BMS1, BOLL, BOP1, BRCA1, BRIX1, BUD13, BYSL, BZW1, BZW2, C11orf68, C1D, C1QBP, C2orf15, CACTIN, CALR, CALR3, CANX, CAPRIN1, CAPRIN2, CARHSP1, CARS1, CARS2, CASC3, CAVIN1, CCAR1, CCAR2, CCDC59, CCDC86, CCNT1, CCNT2, CD2BP2, CDC40, CDC5L, CDK5RAP1, CDK9, CEBPZ, CELF1, CELF2, CELF3, CELF4, CELF5, CELF6, CHERP, CHTOP, CIRBP, CLASRP, CLK1, CLK2, CLK3, CLK4, CLP1, CMSS1, CMTR1, CMTR2, CNBP, CNOT1, CNOT10, CNOT11, CNOT2, CNOT3, CNOT4, CNOT6, CNOT6L, CNOT7, CNOT8, CNOT9, CNP, CPEB1, CPEB2, CPEB3, CPEB4, CPSF1, CPSF2, CPSF3, CPSF4, CPSF4L, CPSF6, CPSF7, CRNKL1, CRYZ, CSDC2, CSDE1, CSTF1, CSTF2, CSTF2T, CSTF3, CTIF, CTU1, CTU2, CWC15, CWC22, CWC25, CWC27, CWF19L1, CWF19L2, DALRD3, DAP3, DARS1, DARS2, DAZ1, DAZ2, DAZ3, DAZ4, DAZAP1, DAZL, DBR1, DCAF13, DCP1A, DCP1B, DCP2, DCPS, DDX1, DDX10, DDX17, DDX18, DDX19A, DDX19B, DDX20, DDX21, DDX23, DDX24, DDX25, DDX27, DDX28, DDX31, DDX39A, DDX39B, DDX3X, DDX3Y, DDX4, DDX41, DDX42, DDX43, DDX46, DDX47, DDX49, DDX5, DDX50, DDX51, DDX52, DDX53, DDX54, DDX55, DDX56, DDX59, DDX6, DDX60, DDX60L, DEK, DENR, DGCR8, DHX15, DHX16, DHX29, DHX30, DHX32, DHX33, DHX34, DHX35, DHX36, DHX37, DHX38, DHX40, DHX57, DHX58, DHX8, DHX9, DICER1, DIMT1, DIS3, DIS3L, DIS3L2, DKC1, DNAAF2, DNAAF6, DNAJC17, DNAJC21, DND1, DNMT1, DNMT3B, DNTTIP2, DQX1, DRG1, DRG2, DROSHA, DUS1L, DUS2, DUS3L, DUS4L, DUSP11, DXO, DYNC1H1, DYNLL1, DZIP1, DZIP1L, DZIP3, EARS2, EBNA1BP2, EDC3, EDC4, EED, EEF1A1, EEF1A2, EEF1AKMT2, EEF1B2, EEF1D, EEF1E1, EEF1G, EEF2, EEF2K, EEFSEC, EFTUD2, EIF1, EIF1AD, EIF1AX, EIF1AY, EIF1B, EIF2A, EIF2AK1, EIF2AK2, EIF2AK3, EIF2AK4, EIF2B1, EIF2B2, EIF2B3, EIF2B4, EIF2B5, EIF2D, EIF2S1, EIF2S2, EIF2S3, EIF2S3B, EIF3A, EIF3B, EIF3C, EIF3CL, EIF3D, EIF3E, EIF3G, EIF3H, EIF3I, EIF3J, EIF3K, EIF3L, EIF3M, EIF4A1, EIF4A2, EIF4A3, EIF4B, EIF4E, EIF4E1B, EIF4E2, EIF4E3, EIF4ENIF1, EIF4G1, EIF4G2, EIF4G3, EIF4H, EIF5, EIF5A, EIF5A2, EIF5AL1, EIF5B, EIF6, ELAC1, ELAC2, ELAVL1, ELAVL2, ELAVL3, ELAVL4, EMG1, ENDOG, ENDOU, ENDOV, ENOX1, ENOX2, EPRS1, ERAL1, ERI1, ERI2, ERI3, ERN1, ERN2, ESF1, ESRP1, ESRP2, ESS2, ETF1, EWSR1, EXO1, EXOG, EXOSC1, EXOSC10, EXOSC2, EXOSC3, EXOSC4, EXOSC5, EXOSC6, EXOSC7, EXOSC8, EXOSC9, EZH2, FAM120A, FAM120B, FAM120C, FARS2, FARSA, FARSB, FASTK, FASTKD1, FASTKD2, FASTKD3, FASTKD4, FASTKD5, FAU, FBL, FBLL1, FBXO17, FCF1, FDXACB1, FIP1L1, FMR1, FRG1, FTO, FTSJ1, FTSJ3, FUBP1, FUBP3, FUS, FXR1, FXR2, FYTTD1, G3BP1, G3BP2, GAPDH, GAR1, GATB, GATC, GCFC2, GEMIN2, GEMIN4, GEMIN5, GEMIN6, GEMIN7, GEMIN8, GFM1, GFM2, GLE1, GNL1, GNL2, GNL3, GNL3L, GPATCH1, GPATCH4, GPATCH8, GPKOW, GRSF1, GRWD1, GSPT1, GSPT2, GTF2F1, GTF3A, GTPBP1, GTPBP10, GTPBP2, GTPBP3, GTPBP4, GUF1, HABP4, HARS1, HARS2, HBS1L, HDLBP, HEATR1, HELZ, HELZ2, HENMT1, HEXIM1, HEXIM2, HINT3, HNRNPA0, HNRNPA1, HNRNPA1L2, HNRNPA2B1, HNRNPA3, HNRNPAB, HNRNPC, HNRNPCL1, HNRNPD, HNRNPDL, HNRNPF, HNRNPH1, HNRNPH2, HNRNPH3, HNRNPK, HNRNPL, HNRNPLL, HNRNPM, HNRNPR, HNRNPU, HNRNPUL1, HNRNPUL2, HTATSF1, IARS1, IARS2, IFIH1, IFIT1, IFIT1B, IFIT2, IFIT3, IFIT5, IGF2BP1, IGF2BP2, IGF2BP3, IGHMBP2, ILF2, ILF3, IMP3, IMP4, INTS1, INTS10, INTS11, INTS12, INTS2, INTS3, INTS4, INTS5, INTS6, INTS6L, INTS7, INTS8, INTS9, IPO11, IPO13, IPO4, IPO5, IPO7, IPO8, IPO9, IREB2, ISG20, ISG20L2, ISY1, JAKMIP1, KARS1, KAT8, KGD4, KHDC1, KHDC1L, KHDRBS1, KHDRBS2, KHDRBS3, KHNYN, KHSRP, KIN, KPNB1, KRR1, L1TD1, LARP1, LARP1B, LARP4, LARP4B, LARP6, LARP7, LARS1, LARS2, LAS1L, LCMT2, LENG9, LIN28A, LIN28B, LONP1, LRPPRC, LRRC47, LRRFIP1, LRRFIP2, LSG1, LSM1, LSM10, LSM11, LSM12, LSM14A, LSM14B, LSM2, LSM3, LSM4, LSM5, LSM6, LSM7, LUC7L, LUC7L2, LUC7L3, LUZP4, MAEL, MAGOH, MAGOHB, MAK16, MARF1, MARS2, MATR3, MAZ, MBNL1, MBNL2, MBNL3, MCTS1, MECP2, MEPCE, METTL1, METTL14, METTL25B, METTL2A, METTL2B, METTL3, METTL5, MEX3A, MEX3B, MEX3C, MEX3D, MIF4GD, MKRN1, MKRN2, MKRN3, MOV10, MOV10L1, MPHOSPH10, MPHOSPH6, MRM1, MRM2, MRM3, MRPL1, MRPL10, MRPL11, MRPL12, MRPL13, MRPL14, MRPL15, MRPL16, MRPL17, MRPL18, MRPL19, MRPL2, MRPL20, MRPL21, MRPL22, MRPL23, MRPL24, MRPL27, MRPL28, MRPL3, MRPL30, MRPL32, MRPL33, MRPL34, MRPL35, MRPL36, MRPL37, MRPL38, MRPL39, MRPL4, MRPL40, MRPL41, MRPL42, MRPL43, MRPL44, MRPL45, MRPL46, MRPL47, MRPL48, MRPL49, MRPL50, MRPL51, MRPL52, MRPL53, MRPL54, MRPL55, MRPL57, MRPL58, MRPL9, MRPS10, MRPS11, MRPS12, MRPS14, MRPS15, MRPS16, MRPS17, MRPS18A, MRPS18B, MRPS18C, MRPS2, MRPS21, MRPS22, MRPS23, MRPS24, MRPS25, MRPS26, MRPS27, MRPS28, MRPS30, MRPS31, MRPS33, MRPS34, MRPS35, MRPS5, MRPS6, MRPS7, MRPS9, MRRF, MRTO4, MSI1, MSI2, MSL3, MTERF4, MTFMT, MTG1, MTHFSD, MTIF2, MTIF3, MTO1, MTPAP, MTREX, MTRF1, MTRF1L, MTRFR, MVP, MYEF2, N4BP1, NAA38, NAF1, NANOS1, NANOS2, NANOS3, NARS1, NARS2, NAT10, NCBP1, NCBP2, NCBP2L, NCBP3, NELFE, NFX1, NGDN, NHP2, NIFK, NIP7, NKRF, NMD3, NOA1, NOB1, NOC2L, NOC3L, NOC4L, NOCT, NOL10, NOL11, NOL12, NOL3, NOL6, NOL7, NOL8, NOL9, NOLC1, NOM1, NONO, NOP10, NOP14, NOP16, NOP2, NOP53, NOP56, NOP58, NOP9, NOVA1, NOVA2, NPM1, NPM2, NPM3, NR0B1, NSA2, NSRP1, NSUN2, NSUN3, NSUN4, NSUN5, NSUN6, NSUN7, NUCLEOLIN, NUDT16, NUDT16L1, NUDT21, NUFIP1, NUFIP2, NUP153, NUP42, NUTF2, NXF1, NXF2, NXF2B, NXF3, NXT1, NXT2, NYNRIN, OAS1, OAS2, OAS3, OASL, PA2G4, PABPC1, PABPC1L, PABPC1L2A, PABPC1L2B, PABPC3, PABPC4, PABPC4L, PABPC5, PABPN1, PABPN1L, PAIP1, PAIP2, PAIP2B, PAN2, PAN3, PAPOLA, PAPOLB, PAPOLG, PARK7, PARN, PARP1, PARP12, PARP4, PARS2, PATL1, PATL2, PCBP1, PCBP2, PCBP3, PCBP4, PCF11, PDCD11, PDCD4, PDCD7, PDE12, PEG10, PELO, PES1, PHAX, PHF5A, PHRF1, PIH1D1, PIH1D2, PIN4, PINX1, PIWIL1, PIWIL2, PIWIL3, PIWIL4, PLD6, PLRG1, PNLDC1, PNN, PNO1, PNPT1, PNRC2, POLDIP3, POLR1E, POLR1G, POLR2A, POLR2B, POLR2D, POLR2E, POLR2F, POLR2G, POLR2H, POLR2I, POLR2J, POLR2J2, POLR2J3, POLR2K, POLR2L, POLRMT, POP1, POP4, POP5, POP7, PPAN, PPARGC1A, PPARGC1B, PPIE, PPIH, PPIL3, PPIL4, PPP1R10, PPP1R8, PPRC1, PPWD1, PQBP1, PRDX1, PRIM1, PRKDC, PRKRA, PRORP, PRP4K, PRPF18, PRPF19, PRPF3, PRPF31, PRPF38A, PRPF38B, PRPF39, PRPF4, PRPF40A, PRPF40B, PRPF6, PRPF8, PRR3, PSIP1, PSMA1, PSMA6, PSPC1, PSTK, PTBP1, PTBP2, PTBP3, PTCD1, PTCD2, PTCD3, PTGES3, PTGES3L-AARSD1, PTRH1, PTRH2, PTRHD1, PUF60, PUM1, PUM2, PUM3, PURA, PURB, PURG, PUS1, PUS10, PUS3, PUS7, PUS7L, PUSL1, PWP2, PYM1, QKI, QRSL1, QTRT1, QTRT2, R3HCC1, R3HCC1L, R3HDM1, R3HDM2, RAE1, RALY, RALYL, RAMAC, RAN, RANBP17, RANBP2, RANBP6, RARS1, RARS2, RAVER1, RAVER2, RBBP6, RBFOX1, RBFOX2, RBFOX3, RBM10, RBM11, RBM12, RBM12B, RBM14, RBM15, RBM15B, RBM17, RBM18, RBM19, RBM20, RBM22, RBM23, RBM24, RBM25, RBM26, RBM27, RBM28, RBM3, RBM33, RBM34, RBM38, RBM39, RBM4, RBM41, RBM42, RBM43, RBM44, RBM45, RBM46, RBM47, RBM48, RBM4B, RBM5, RBM6, RBM7, RBM8A, RBMS1, RBMS2, RBMS3, RBMX, RBMX2, RBMXL1, RBMXL2, RBMXL3, RBMY1A1, RBMY1B, RBMY1D, RBMY1E, RBMY1F, RBMY1J, RBPMS, RBPMS2, RC3H1, RC3H2, RCL1, RDM1, REPIN1, REXO1, REXO2, REXO4, RIDA, RIGI, RIOK1, RIOK2, RIOK3, RNASE1, RNASE10, RNASE11, RNASE12, RNASE13, RNASE2, RNASE3, RNASE4, RNASE6, RNASE7, RNASE8, RNASE9, RNASEH1, RNASEH2A, RNASEH2B, RNASEH2C, RNASEK, RNASEL, RNASET2, RNF113A, RNF113B, RNF17, RNGTT, RNH1, RNMT, RNPC3, RNPS1, RO60, RP9, RPF1, RPF2, RPL10, RPL10A, RPL10L, RPL11, RPL12, RPL13, RPL13A, RPL14, RPL15, RPL17, RPL18, RPL18A, RPL19, RPL21, RPL22, RPL22L1, RPL23, RPL23A, RPL24, RPL26, RPL26L1, RPL27, RPL27A, RPL28, RPL29, RPL3, RPL30, RPL31, RPL32, RPL34, RPL35, RPL35A, RPL36, RPL36A, RPL36AL, RPL37, RPL37A, RPL38, RPL39, RPL39L, RPL3L, RPL4, RPL41, RPL5, RPL6, RPL7, RPL7A, RPL7L1, RPL8, RPL9, RPLP0, RPLP1, RPLP2, RPP14, RPP21, RPP25, RPP25L, RPP30, RPP38, RPP40, RPS10, RPS11, RPS12, RPS13, RPS14, RPS15, RPS15A, RPS16, RPS17, RPS18, RPS19, RPS19BP1, RPS2, RPS20, RPS21, RPS23, RPS24, RPS25, RPS26, RPS27, RPS27A, RPS27L, RPS28, RPS29, RPS3, RPS3A, RPS4X, RPS4Y1, RPS4Y2, RPS5, RPS6, RPS7, RPS8, RPS9, RPSA, RPUSD1, RPUSD2, RPUSD3, RPUSD4, RRBP1, RRP1, RRP12, RRP15, RRP1B, RRP36, RRP7A, RRP8, RRP9, RRS1, RSL1D1, RSL24D1, RSRC1, RTCA, RTCB, RTF1, RTL3, RUVBL1, RUVBL2, SAFB, SAFB2, SAMD4A, SAMD4B, SAMHD1, SAP18, SARNP, SARS2, SART1, SART3, SBDS, SCAF1, SCAF11, SCAF4, SCAF8, SECISBP2, SECISBP2L, SEPSECS, SERBP1, SETD1A, SETD1B, SETD7, SETX, SF1, SF3A1, SF3A2, SF3A3, SF3B1, SF3B2, SF3B3, SF3B4, SF3B5, SF3B6, SFPQ, SFSWAP, SHQ1, SIDT1, SIDT2, SKIC2, SKIC8, SLBP, SLC4A1AP, SLIRP, SLTM, SLU7, SMAD1, SMAD2, SMAD3, SMAD4, SMAD5, SMAD6, SMAD7, SMAD9, SMG1, SMG5, SMG6, SMG7, SMG8, SMG9, SMN1, SMN2, SMNDC1, SND1, SNIP1, SNRNP200, SNRNP25, SNRNP27, SNRNP35, SNRNP40, SNRNP48, SNRNP70, SNRPA, SNRPA1, SNRPB, SNRPB2, SNRPC, SNRPD1, SNRPD2, SNRPD3, SNRPE, SNRPF, SNRPG, SNRPN, SNU13, SNUPN, SNW1, SON, SPATS2, SPATS2L, SPEN, SPOUT1, SRA1, SRBD1, SREK1, SRFBP1, SRP14, SRP19, SRP54, SRP68, SRP72, SRP9, SRPK2, SRPRA, SRRM1, SRRM2, SRRM3, SRRM4, SRRT, SRSF1, SRSF10, SRSF11, SRSF12, SRSF2, SRSF3, SRSF4, SRSF5, SRSF6, SRSF7, SRSF8, SRSF9, SSB, SSU72, STAU1, STAU2, STN1, STRAP, STRBP, SUB1, SUGP1, SUGP2, SUPT4H1, SUPT5H, SUPT6H, SUPV3L1, SURF6, SUZ12, SWT1, SYF2, SYMPK, SYNCRIP, TAF15, TAF9, TARBP1, TARBP2, TARDBP, TARS1, TARS2, TARS3, TBL3, TCERG1, TCOF1, TDRD1, TDRD10, TDRD12, TDRD15, TDRD3, TDRD5, TDRD6, TDRD7, TDRD9, TDRKH, TEFM, TENT2, TENT4A, TENT4B, TENT5A, TEP1, TERT, TEX13A, TFAM, TFB1M, TFB2M, TFIP11, TGS1, THG1L, THOC1, THOC2, THOC3, THOC5, THOC6, THOC7, THRAP3, THUMPD1, THUMPD2, THUMPD3, TIA1, TIAL1, TIPARP, TLR3, TLR7, TLR8, TNPO1, TNPO2, TNPO3, TNRC6A, TNRC6B, TNRC6C, TOE1, TOP1, TOP3B, TPR, TRA2A, TRA2B, TRDMT1, TRIM21, TRIM25, TRIM56, TRIM71, TRIT1, TRMT1, TRMT10A, TRMT10B, TRMT10C, TRMT11, TRMT112, TRMT13, TRMT1L, TRMT2A, TRMT2B, TRMT44, TRMT5, TRMT6, TRMT61A, TRMT61B, TRMU, TRNAU1AP, TRNT1, TRPT1, TRUB1, TRUB2, TSEN15, TSEN2, TSEN34, TSEN54, TSFM, TSLIG3A, TSLIG3B, TSLIG3C, TSN, TSNAX, TSR1, TSR2, TSR3, TST, TTF2, TUFM, TUT1, TUT4, TUT7, TXNL4A, TXNL4B, TYW1, TYW2, TYW3, TYW5, U2AF1, U2AF1L4, U2AF2, U2SURP, UBA1, UBA52, UBAP2, UBAP2L, UBTF, UHMK1, UNK, UNKL, UPF1, UPF2, UPF3A, UPF3B, URB1, URB2, URM1, USB1, USP10, USP39, UTP11, UTP14A, UTP14C, UTP15, UTP18, UTP20, UTP23, UTP3, UTP6, VARS1, VARS2, WARS1, WARS2, WBP4, WDR12, WDR3, WDR36, WDR4, WDR43, WDR46, WDR5, WDR83, WRAP53, XAB2, XPO1, XPO4, XPO5, XPO6, XPO7, XPOT, XRCC6, XRN1, XRN2, YARS1, YARS2, YBX1, YBX2, YBX3, YRDC, YTHDC1, YTHDC2, YTHDF1, YTHDF2, YTHDF3, ZC3H10, ZC3H11A, ZC3H12A, ZC3H12B, ZC3H12C, ZC3H12D, ZC3H13, ZC3H14, ZC3H15, ZC3H18, ZC3H3, ZC3H4, ZC3H6, ZC3H7A, ZC3H7B, ZC3H8, ZC3HAV1, ZC3HAV1L, ZC3HC1, ZCCHC13, ZCCHC14, ZCCHC17, ZCCHC2, ZCCHC24, ZCCHC3, ZCCHC7, ZCCHC8, ZCCHC9, ZCRB1, ZFC3H1, ZFP36, ZFP36L1, ZFP36L2, ZFR, ZFR2, ZGPAT, ZMAT2, ZMAT3, ZMAT5, ZNF106, ZNF239, ZNF326, ZNF346, ZNF385A, ZNF473, ZNF579, ZNF598, ZNF622, ZNF638, ZNF768, ZNFX1, ZNHIT6, ZRANB2, ZRSR2

Column: 12885_2025_14044_MOESM2_ESM.xlsx-RBP-gene_id
Genes (1474): A1CF, AAR2, AARS1, AARS2, AARSD1, ABCE1, ABT1, ACIN1, ACO1, ADAD1, ADAD2, ADAR, ADARB1, ADARB2, ADAT1, ADAT2, ADAT3, AEN, AFF1, AFF3, AFF4, AGFG1, AGO1, AGO2, AGO3, AGO4, AIMP1, AIMP2, AK6, AKAP1, AKAP17A, AKAP8, AKAP8L, ALKBH1, ALKBH5, ALKBH8, ALYREF, ANG, ANGEL1, ANGEL2, ANKHD1, ANKRD17, APEX1, API5, APOBEC1, APOBEC2, APOBEC3F, APOBEC3G, APOBEC3H, APOBEC4, APTX, AQR, ARHGEF28, ARL6IP4, ASCC1, ASH1L, ATXN1, ATXN1L, ATXN2, ATXN2L, AUH, AZGP1, BARD1, BAZ2A, BAZ2B, BCDIN3D, BCLAF1, BCLAF3, BICC1, BMS1, BOLL, BOP1, BRCA1, BRIX1, BUD13, BYSL, BZW1, BZW2, C11orf68, C1D, C1QBP, CACTIN, CALR, CALR3, CANX, CAPRIN1, CAPRIN2, CARHSP1, CARS1, CARS2, CASC3, CAVIN1, CCAR1, CCAR2, CCDC59, CCDC86, CCNT1, CCNT2, CD2BP2, CDC40, CDC5L, CDK5RAP1, CDK9, CEBPZ, CELF1, CELF2, CELF3, CELF4, CELF5, CELF6, CHERP, CHTOP, CIRBP, CLASRP, CLK1, CLK2, CLK3, CLK4, CLP1, CMSS1, CMTR1, CMTR2, CNBP, CNOT1, CNOT10, CNOT11, CNOT2, CNOT3, CNOT4, CNOT6, CNOT6L, CNOT7, CNOT8, CNOT9, CNP, CPEB1, CPEB2, CPEB3, CPEB4, CPSF1, CPSF2, CPSF3, CPSF4, CPSF4L, CPSF6, CPSF7, CRNKL1, CRYZ, CSDC2, CSDE1, CSTF1, CSTF2, CSTF2T, CSTF3, CTIF, CTU1, CTU2, CWC22, CWC27, CWF19L1, CWF19L2, DALRD3, DAP3, DARS1, DARS2, DAZ1, DAZ2, DAZ3, DAZ4, DAZAP1, DAZL, DBR1, DCAF13, DCP1B, DCP2, DCPS, DDX1, DDX10, DDX17, DDX18, DDX19A, DDX20, DDX21, DDX23, DDX24, DDX25, DDX27, DDX28, DDX31, DDX39A, DDX3X, DDX3Y, DDX4, DDX41, DDX42, DDX43, DDX46, DDX47, DDX49, DDX50, DDX51, DDX53, DDX54, DDX55, DDX56, DDX59, DDX60, DDX60L, DEK, DENR, DGCR8, DHX15, DHX29, DHX30, DHX32, DHX33, DHX34, DHX35, DHX36, DHX37, DHX38, DHX40, DHX57, DHX8, DHX9, DICER1, DIMT1, DIS3, DIS3L, DIS3L2, DKC1, DNAAF2, DNAAF6, DNAJC17, DNAJC21, DND1, DNMT1, DNMT3B, DNTTIP2, DQX1, DRG1, DRG2, DROSHA, DUS1L, DUS2, DUS3L, DUS4L, DUSP11, DYNC1H1, DYNLL1, DZIP1, DZIP1L, DZIP3, EARS2, EBNA1BP2, EDC3, EDC4, EED, EEF1A1, EEF1A2, EEF1AKMT2, EEF1B2, EEF1D, EEF1E1, EEF1G, EEF2, EEF2K, EEFSEC, EFL1, EFTUD2, EIF1, EIF1AD, EIF1AX, EIF1AY, EIF1B, EIF2A, EIF2AK1, EIF2AK2, EIF2AK3, EIF2AK4, EIF2B1, EIF2B2, EIF2B3, EIF2B4, EIF2B5, EIF2D, EIF2S1, EIF2S2, EIF2S3, EIF2S3B, EIF3A, EIF3B, EIF3C, EIF3CL, EIF3D, EIF3E, EIF3G, EIF3H, EIF3I, EIF3J, EIF3K, EIF3L, EIF3M, EIF4A1, EIF4A2, EIF4A3, EIF4B, EIF4E, EIF4E1B, EIF4E2, EIF4E3, EIF4ENIF1, EIF4G1, EIF4G2, EIF4G3, EIF5, EIF5A, EIF5A2, EIF5AL1, EIF5B, EIF6, ELAC1, ELAC2, ELAVL1, ELAVL2, ELAVL3, ELAVL4, ENDOG, ENDOU, ENDOV, ENOX1, ENOX2, EPRS1, ERAL1, ERI1, ERI2, ERI3, ERN1, ERN2, ESF1, ESRP1, ESRP2, ESS2, ETF1, EWSR1, EXO1, EXOG, EXOSC1, EXOSC10, EXOSC2, EXOSC3, EXOSC4, EXOSC5, EXOSC6, EXOSC7, EXOSC8, EXOSC9, EZH2, FAM120A, FAM120B, FAM120C, FARS2, FARSA, FARSB, FASTK, FASTKD1, FASTKD2, FASTKD3, FASTKD4, FASTKD5, FAU, FBL, FBLL1, FCF1, FIP1L1, FMC1-LUC7L2, FMR1, FTO, FTSJ3, FUBP1, FUBP3, FUS, FXR1, FXR2, FYTTD1, G3BP1, G3BP2, GAPDH, GAR1, GARS1, GATB, GATC, GCFC2, GEMIN2, GEMIN4, GEMIN5, GEMIN6, GEMIN7, GEMIN8, GFM1, GFM2, GLE1, GNL2, GNL3, GNL3L, GPATCH1, GPATCH4, GPATCH8, GRSF1, GRWD1, GSPT1, GTF2F1, GTF3A, GTPBP1, GTPBP10, GTPBP2, GTPBP3, GTPBP4, GUF1, HABP4, HARS1, HARS2, HBS1L, HDLBP, HEATR1, HELZ, HELZ2, HENMT1, HEXIM1, HEXIM2, HINT3, HNRNPA0, HNRNPA1, HNRNPA1L2, HNRNPA2B1, HNRNPA3, HNRNPAB, HNRNPC, HNRNPCL1, HNRNPD, HNRNPDL, HNRNPF, HNRNPH1, HNRNPH2, HNRNPH3, HNRNPK, HNRNPL, HNRNPLL, HNRNPM, HNRNPR, HNRNPU, HNRNPUL1, HNRNPUL2, HTATSF1, IARS1, IARS2, IFIH1, IFIT1, IFIT1B, IFIT2, IFIT3, IFIT5, IGF2BP1, IGF2BP2, IGF2BP3, IGHMBP2, ILF2, ILF3, IMP3, IMP4, INTS1, INTS10, INTS11, INTS12, INTS2, INTS3, INTS4, INTS5, INTS6, INTS6L, INTS7, INTS8, INTS9, IPO11, IPO13, IPO4, IPO5, IPO7, IPO8, IPO9, IREB2, ISG20, ISG20L2, ISY1, JAKMIP1, KARS1, KAT8, KGD4, KHDC1, KHDRBS1, KHDRBS2, KHDRBS3, KHNYN, KHSRP, KIN, KPNB1, KRR1, L1TD1, LARP1, LARP1B, LARP4, LARP4B, LARP6, LARP7, LARS1, LARS2, LAS1L, LCMT2, LIN28A, LIN28B, LONP1, LRPPRC, LRRC47, LRRFIP1, LRRFIP2, LSG1, LSM1, LSM10, LSM11, LSM12, LSM14B, LSM3, LSM4, LSM5, LSM6, LSM7, LSM8, LUC7L, LUC7L3, MAEL, MAGOH, MAGOHB, MAK16, MARF1, MARS1, MARS2, MATR3, MAZ, MBNL1, MBNL2, MBNL3, MCTS1, MECP2, MEPCE, METTL1, METTL14, METTL25B, METTL2A, METTL2B, METTL3, METTL5, MEX3A, MEX3B, MEX3C, MEX3D, MIF4GD, MKRN1, MKRN2, MKRN3, MOV10, MOV10L1, MPHOSPH10, MPHOSPH6, MRM2, MRM3, MRPL1, MRPL10, MRPL11, MRPL12, MRPL13, MRPL14, MRPL15, MRPL16, MRPL17, MRPL18, MRPL19, MRPL2, MRPL20, MRPL21, MRPL22, MRPL23, MRPL24, MRPL27, MRPL28, MRPL3, MRPL30, MRPL32, MRPL33, MRPL34, MRPL35, MRPL36, MRPL37, MRPL38, MRPL39, MRPL4, MRPL40, MRPL41, MRPL42, MRPL43, MRPL44, MRPL46, MRPL47, MRPL48, MRPL49, MRPL50, MRPL51, MRPL52, MRPL53, MRPL54, MRPL55, MRPL57, MRPL58, MRPL9, MRPS10, MRPS11, MRPS12, MRPS14, MRPS15, MRPS16, MRPS17, MRPS18A, MRPS18C, MRPS2, MRPS22, MRPS23, MRPS24, MRPS25, MRPS26, MRPS27, MRPS28, MRPS30, MRPS31, MRPS33, MRPS34, MRPS35, MRPS5, MRPS6, MRPS7, MRPS9, MRRF, MRTO4, MSI1, MSI2, MSL3, MTERF4, MTFMT, MTHFSD, MTIF2, MTIF3, MTO1, MTPAP, MTREX, MTRF1, MTRF1L, MTRFR, MVP, MYEF2, N4BP1, NAA38, NAF1, NANOS1, NANOS2, NANOS3, NARS1, NARS2, NAT10, NCBP1, NCBP2, NCBP2L, NCBP3, NFX1, NGDN, NHP2, NIFK, NIP7, NKRF, NMD3, NOA1, NOB1, NOC2L, NOC3L, NOC4L, NOCT, NOL10, NOL11, NOL3, NOL6, NOL7, NOL8, NOL9, NOLC1, NOM1, NONO, NOP10, NOP14, NOP16, NOP2, NOP53, NOP56, NOP58, NOP9, NOVA1, NOVA2, NPM1, NPM2, NPM3, NR0B1, NSA2, NSRP1, NSUN2, NSUN3, NSUN4, NSUN5, NSUN6, NSUN7, NUCLEOLIN, NUDT16, NUDT16L1, NUDT21, NUFIP1, NUFIP2, NUP153, NUP42, NUTF2, NXF1, NXF2B, NXF3, NXT1, NXT2, NYNRIN, OAS1, OAS2, OAS3, OASL, PA2G4, PABPC1, PABPC1L, PABPC3, PABPC4, PABPC4L, PABPC5, PABPN1, PABPN1L, PAIP1, PAIP2, PAIP2B, PAN2, PAN3, PAPOLA, PAPOLB, PAPOLG, PARK7, PARN, PARP1, PARP12, PARP4, PARS2, PATL1, PATL2, PCBP1, PCBP2, PCBP3, PCBP4, PCF11, PDCD11, PDCD4, PDCD7, PDE12, PEG10, PELO, PES1, PHAX, PHF5A, PHRF1, PIH1D1, PIN4, PINX1, PIWIL1, PIWIL2, PIWIL3, PIWIL4, PLD6, PLRG1, PNLDC1, PNN, PNO1, PNPT1, PNRC2, POLDIP3, POLR1E, POLR1G, POLR2A, POLR2B, POLR2D, POLR2E, POLR2F, POLR2G, POLR2H, POLR2I, POLR2J, POLR2J2, POLR2K, POLR2L, POLRMT, POP1, POP4, POP5, POP7, PPAN, PPARGC1A, PPARGC1B, PPIE, PPIH, PPIL3, PPIL4, PPP1R8, PPRC1, PPWD1, PQBP1, PRDX1, PRIM1, PRKDC, PRKRA, PRORP, PRP4K, PRPF18, PRPF19, PRPF31, PRPF38A, PRPF38B, PRPF39, PRPF4, PRPF40A, PRPF40B, PRPF6, PRPF8, PSIP1, PSMA1, PSMA6, PSPC1, PSTK, PTBP1, PTBP2, PTBP3, PTCD1, PTCD2, PTCD3, PTGES3, PTGES3L-AARSD1, PTRH1, PTRH2, PTRHD1, PUF60, PUM1, PUM2, PUM3, PURA, PURB, PURG, PUS1, PUS10, PUS3, PUS7, PUS7L, PUSL1, PWP2, PYM1, QARS1, QKI, QRSL1, QTRT1, QTRT2, R3HCC1, R3HCC1L, R3HDM1, R3HDM2, RAE1, RALY, RALYL, RAMAC, RAN, RANBP17, RANBP2, RANBP6, RARS1, RARS2, RAVER1, RAVER2, RBBP6, RBFOX1, RBFOX2, RBM10, RBM11, RBM12, RBM12B, RBM14, RBM15, RBM17, RBM18, RBM19, RBM20, RBM22, RBM23, RBM24, RBM25, RBM26, RBM27, RBM28, RBM3, RBM33, RBM34, RBM38, RBM39, RBM4, RBM41, RBM42, RBM43, RBM44, RBM45, RBM46, RBM47, RBM48, RBM4B, RBM5, RBM6, RBM7, RBMS1, RBMS2, RBMS3, RBMX, RBMX2, RBMXL1, RBMXL2, RBMXL3, RBMY1A1, RBMY1B, RBMY1D, RBMY1E, RBMY1F, RBMY1J, RBPMS, RBPMS2, RC3H1, RC3H2, RCL1, REPIN1, REXO1, REXO2, REXO4, REXO5, RIDA, RIGI, RIOK1, RIOK2, RIOK3, RNASE1, RNASE10, RNASE11, RNASE12, RNASE13, RNASE2, RNASE3, RNASE4, RNASE6, RNASE7, RNASE8, RNASE9, RNASEH1, RNASEH2A, RNASEH2B, RNASEH2C, RNASEK, RNASEL, RNASET2, RNF113A, RNF113B, RNF17, RNGTT, RNH1, RNMT, RNPC3, RNPS1, RO60, RP9, RPF1, RPF2, RPL10, RPL10A, RPL10L, RPL11, RPL12, RPL13, RPL13A, RPL14, RPL15, RPL17, RPL18, RPL18A, RPL19, RPL21, RPL22, RPL22L1, RPL23, RPL23A, RPL24, RPL26, RPL26L1, RPL27, RPL27A, RPL28, RPL29, RPL3, RPL30, RPL31, RPL32, RPL34, RPL35, RPL35A, RPL36, RPL36AL, RPL37, RPL37A, RPL38, RPL39, RPL39L, RPL3L, RPL4, RPL41, RPL5, RPL6, RPL7, RPL7L1, RPL8, RPL9, RPLP0, RPLP1, RPLP2, RPP14, RPP25, RPP25L, RPP30, RPP38, RPP40, RPS10, RPS11, RPS12, RPS13, RPS14, RPS15, RPS15A, RPS16, RPS17, RPS19, RPS19BP1, RPS2, RPS20, RPS21, RPS23, RPS24, RPS25, RPS26, RPS27, RPS27A, RPS27L, RPS28, RPS29, RPS3, RPS3A, RPS4X, RPS4Y1, RPS5, RPS6, RPS7, RPS8, RPS9, RPSA, RPUSD1, RPUSD2, RPUSD3, RPUSD4, RRBP1, RRP1, RRP12, RRP15, RRP1B, RRP36, RRP7A, RRP8, RRP9, RRS1, RSL1D1, RSL24D1, RSRC1, RTCA, RTCB, RTF1, RTL3, RUVBL1, RUVBL2, SAFB, SAFB2, SAMD4A, SAMD4B, SAMHD1, SAP18, SARNP, SARS1, SARS2, SART1, SART3, SBDS, SCAF1, SCAF11, SCAF4, SCAF8, SECISBP2, SECISBP2L, SEPSECS, SERBP1, SETD1A, SETD1B, SETD7, SETX, SF1, SF3A1, SF3A2, SF3A3, SF3B1, SF3B2, SF3B3, SF3B4, SF3B5, SF3B6, SFPQ, SFSWAP, SHQ1, SIDT1, SIDT2, SKIC8, SLBP, SLC4A1AP, SLIRP, SLTM, SLU7, SMAD1, SMAD2, SMAD3, SMAD4, SMAD5, SMAD6, SMAD7, SMAD9, SMG1, SMG5, SMG6, SMG7, SMG8, SMG9, SMN1, SMN2, SMNDC1, SND1, SNIP1, SNRNP200, SNRNP25, SNRNP27, SNRNP35, SNRNP40, SNRNP48, SNRNP70, SNRPA, SNRPA1, SNRPB, SNRPB2, SNRPC, SNRPD1, SNRPD2, SNRPD3, SNRPE, SNRPF, SNRPG, SNRPN, SNU13, SNUPN, SNW1, SON, SPATS2, SPATS2L, SPEN, SPOUT1, SRA1, SRBD1, SREK1, SRFBP1, SRP14, SRP19, SRP54, SRP68, SRP72, SRP9, SRPK2, SRPRA, SRRM1, SRRM2, SRRM4, SRRT, SRSF1, SRSF11, SRSF12, SRSF2, SRSF3, SRSF4, SRSF5, SRSF6, SRSF7, SRSF9, SSB, SSU72, STAU1, STAU2, STN1, STRAP, STRBP, SUB1, SUGP1, SUGP2, SUPT4H1, SUPT5H, SUPT6H, SUPV3L1, SUZ12, SWT1, SYF2, SYMPK, SYNCRIP, TARBP1, TARBP2, TARDBP, TARS1, TARS2, TARS3, TBL3, TCERG1, TCOF1, TDRD1, TDRD10, TDRD12, TDRD15, TDRD3, TDRD5, TDRD6, TDRD7, TDRD9, TDRKH, TEFM, TENT2, TENT4A, TENT4B, TENT5A, TEP1, TERT, TFAM, TFB1M, TFB2M, TFIP11, TGS1, THG1L, THOC1, THOC2, THOC3, THOC5, THOC6, THOC7, THRAP3, THUMPD1, THUMPD2, THUMPD3, TIA1, TIAL1, TIPARP, TLR3, TLR7, TLR8, TNPO1, TNPO2, TNPO3, TNRC6A, TNRC6B, TNRC6C, TOE1, TOP1, TOP3B, TPR, TRA2A, TRA2B, TRDMT1, TRIM21, TRIM25, TRIM56, TRIM71, TRIT1, TRMT1, TRMT10A, TRMT10B, TRMT10C, TRMT11, TRMT112, TRMT13, TRMT1L, TRMT2A, TRMT2B, TRMT44, TRMT5, TRMT6, TRMT61A, TRMT61B, TRMU, TRNAU1AP, TRNT1, TRPT1, TRUB1, TRUB2, TSEN15, TSEN2, TSEN34, TSEN54, TSFM, TSLIG3A, TSLIG3B, TSLIG3C, TSN, TSNAX, TSR1, TSR2, TSR3, TST, TTF2, TUFM, TUT1, TUT4, TUT7, TXNL4A, TXNL4B, TYW1, TYW2, TYW3, TYW5, U2AF1, U2AF1L4, U2AF2, U2SURP, UBA1, UBA52, UBAP2, UBAP2L, UBTF, UHMK1, UNK, UNKL, UPF1, UPF2, UPF3A, UPF3B, URB1, URB2, URM1, USB1, USP10, USP39, UTP11, UTP14A, UTP14C, UTP15, UTP18, UTP20, UTP23, UTP3, UTP6, VARS2, WARS1, WARS2, WBP4, WDR12, WDR3, WDR36, WDR4, WDR43, WDR46, WDR5, WDR83, WRAP53, XAB2, XPO1, XPO4, XPO5, XPO6, XPO7, XPOT, XRCC6, XRN1, XRN2, YARS1, YARS2, YBX1, YBX2, YBX3, YRDC, YTHDC2, YTHDF1, YTHDF2, YTHDF3, ZC3H10, ZC3H11A, ZC3H12A, ZC3H12B, ZC3H12C, ZC3H12D, ZC3H13, ZC3H14, ZC3H15, ZC3H18, ZC3H3, ZC3H4, ZC3H6, ZC3H7A, ZC3H7B, ZC3H8, ZC3HAV1, ZC3HAV1L, ZC3HC1, ZCCHC13, ZCCHC14, ZCCHC17, ZCCHC2, ZCCHC24, ZCCHC7, ZCCHC8, ZCCHC9, ZCRB1, ZFC3H1, ZFP36, ZFP36L1, ZFP36L2, ZFR, ZFR2, ZGPAT, ZMAT2, ZMAT3, ZMAT5, ZNF106, ZNF239, ZNF326, ZNF346, ZNF385A, ZNF473, ZNF579, ZNF598, ZNF622, ZNF638, ZNF768, ZNFX1, ZNHIT6, ZRANB2, ZRSR2

Column: 12885_2025_14044_MOESM2_ESM.xlsx-DEG2-Gene
Genes (196): A1CF, AARSD1, ADAD2, ADARB1, AFF3, AIMP2, ALYREF, APOBEC4, ARL6IP4, BARD1, BOLL, BOP1, BRCA1, BRIX1, BYSL, BZW2, CCDC86, CELF2, CELF3, CELF5, CLK2, CMSS1, CNOT11, CPSF4, CPSF4L, CSTF2, CTIF, DARS2, DAZL, DCAF13, DDX39A, DDX4, DHX34, DKC1, DNMT3B, DQX1, DROSHA, DUS1L, DUS4L, EEF1A2, EIF3B, EIF4E3, EIF5A2, ELAVL2, ELAVL4, ERN2, ESRP1, EXO1, EXOSC4, EXOSC5, EZH2, FASTKD4, FBL, FBLL1, FXR1, GAPDH, GTPBP3, HEATR1, IFIT1B, IGF2BP1, IGF2BP2, IGF2BP3, ILF2, INTS8, KHDC1, KHDRBS2, L1TD1, LIN28A, LRRFIP1, LSG1, MAEL, MAGOHB, METTL1, MEX3A, MEX3B, MKRN3, MOV10L1, MRM1, MRPL12, MRPL15, MRPL24, MRPL3, MRPL36, MRPL47, MRPS12, MSI1, MSI2, MTG1, MTIF2, NANOS1, NCBP2L, NOL12, NOP56, NOVA2, NPM3, NR0B1, NSUN2, NSUN5, NXF3, OASL, PABPC1, PABPC1L, PABPC3, PABPC5, PABPN1, PARP1, PARS2, PIWIL1, PIWIL2, PNLDC1, POLR2H, POLR2J3, POP1, POP7, PRIM1, PRKDC, PRPF40B, PTRH1, PUS1, PUS7, PUSL1, QKI, R3HDM1, RAE1, RBFOX1, RBM46, RBMS2, RBMS3, RBMXL2, RDM1, RNASE1, RNASE10, RNASE4, RNASE7, RNASEH2A, RNF17, RPL10L, RPL22L1, RPL36A, RPL39L, RPL3L, RPP40, RPS10, RPS17, RPUSD1, RSRC1, RUVBL1, SAMD4A, SAMHD1, SARS2, SECISBP2L, SIDT2, SMAD6, SMAD7, SMAD9, SNRPA1, SNRPB, SNRPD1, SNRPE, SPATS2, SRRM3, SRSF12, STRBP, TARBP1, TARS2, TDRD1, TDRD10, TDRD12, TDRD5, TDRKH, TERT, TFB2M, THOC3, TLR3, TLR7, TLR8, TOP3B, TRIM71, TRIT1, TRMU, TTF2, URB1, VARS2, WDR12, WDR4, XPO5, XPOT, YBX2, ZC3H12B, ZC3H8, ZC3HAV1L, ZCCHC24, ZFP36, ZFR2, ZNF106, ZNF239

Column: 12885_2025_14044_MOESM4_ESM.xlsx-TableS3_v1-Unnamed_0
Genes (24): BOP1, CMSS1, CTIF, DKC1, DUS4L, EIF3B, EXOSC5, FBL, GAPDH, KHDRBS2, MTG1, NOP56, PABPC1, POP1, RAE1, RNASE7, RPS10, RUVBL1, SMAD6, SNRPA1, SNRPD1, TARBP1, TDRKH, ZFP36
